Paper: PMC8655097 (part 2 of 2)
Source: Rummagene, which extracts columns of genes from supplementary tables. Genes are given as human symbols even where the study used another organism, and not in the table's order.

Column: Table_2.xlsx-geneDEsign_results-Unnamed_2; Table_2.xlsx-Sheet1-Gene_name
Caption: Click here for additional data file
Genes (2305): AADACL3 AAMDC ABCA1 ABCA13 ABCA3 ABCA7 ABCC1 ABCD1 ABCE1 ABCG4 ABHD12B ABHD15 ABHD8 ABLIM1 ACAA2 ACCS ACER1 ACHE ACOX2 ACP7 ACSBG1 ACSS1 ACTBL2 ACTG2 ACVR1C ACVRL1 ADA2 ADAM12 ADAM19 ADAM21 ADAM8 ADAMTS1 ADAMTS14 ADAMTS17 ADAMTS4 ADAMTS6 ADAMTS7 ADAMTS9 ADAMTSL3 ADAP2 ADAT2 ADCY3 ADCY4 ADCY5 ADGRD2 ADGRF1 ADGRG6 ADH6 ADH7 ADHFE1 ADORA2B ADRA1B AEBP1 AGAP2 AGBL1 AGMAT AGPAT5 AGXT AHRR AIFM3 AK7 AKAP12 AKR1B10 AKR1B15 AKR1C2 AKR1C3 ALDH1A1 ALDH1L2 ALDH3A1 ALDH3B1 ALDH3B2 ALDH8A1 ALDOC ALK ALKAL1 ALKBH2 ALOX12B ALOX15B ALOX5AP ALPK2 AMER1 AMTN AMZ1 ANAPC1 ANG ANGPTL4 ANK1 ANK2 ANK3 ANKK1 ANKLE1 ANKMY2 ANKRD2 ANKRD35 ANKRD36B ANKRD36C ANKRD6 ANKS1B ANKS6 ANLN ANO4 ANO6 ANOS1 ANPEP ANTXR2 ANXA6 AOC1 AOC2 APBA2 APCDD1 APLN APOBEC3G APOBR APOL1 APOL4 APOL6 AQP11 AQP5 ARC ARFGAP3 ARHGAP22 ARHGAP27 ARHGAP31 ARHGEF17 ARHGEF38 ARHGEF40 ARL4A ARL6IP5 ARMH4 ARPC1B ARSD ARSG ARSI ARSJ ARVCF ASF1B ASIC1 ASIC3 ASNS ASPNAT ASPRV1 ASS1 ASTL ASTN1 ATAD2 ATAD5 ATF7IP2 ATG9B ATIC ATOSB ATP10B ATP8A2 ATP8B2 ATRIP ATXN7 AVPI1 AXL AZIN2 B3GNT3 B4GALNT1 BAG1 BARD1 BARX2 BBOX1 BBS9 BCAM BCAS4 BCL11B BCL2 BCL2A1 BCL2L10 BCL6 BCS1L BDKRB1 BDKRB2 BEAN1 BEND6 BEST1 BEST2 BEX1 BHLHA15 BICDL1 BIRC3 BLACAT1 BLM BLNK BMAL1 BMERB1 BMF BMP6 BNIP3L BOLA2B BOP1 BPGM BPIFC BRCA1 BRCA2 BRI3BP BRICD5 BRIX1 BRSK2 BTBD19 BTC BTK BTN3A1 BTN3A3 BUB1 BUB1B BZW2 C11orf91 C16orf95 C19orf18 C1QTNF1 C1QTNF6 C1orf210 C1orf54 C20orf204 C2CD4A C2CD4C C3 C3AR1 C3orf18 C5orf46 C6orf163 C8G CA11 CA12 CA14 CA2 CA8 CA9 CABLES1 CABLES2 CABP1 CACNA1A CADM4 CADPS2 CALB2 CALCA CALCB CALCOCO1 CALHM5 CALML3 CALML5 CALR CALU CAMK1D CAMK1G CAND2 CANX CAPN11 CAPN3 CAPN8 CAPNS2 CAPS CARD11 CARD14 CARD18 CARD6 CARMIL3 CASKIN1 CASP14 CASTOR1 CAVIN2 CAVIN3 CBLB CBLN3 CBS CC2D2A CCDC102A CCDC107 CCDC125 CCDC138 CCDC148 CCDC149 CCDC152 CCDC154 CCDC163 CCDC170 CCDC171 CCDC177 CCDC200 CCDC3 CCDC51 CCDC62 CCDC78 CCDC8 CCDC80 CCDC81 CCIN CCN2 CCNA1 CCNA2 CCNE2 CCNG2 CCNJL CCNL2 CCNO CCNP CCR1 CCR2 CCR3 CCR5 CD163 CD163L1 CD164L2 CD22 CD226 CD248 CD276 CD40 CD72 CD74 CDC20 CDC25A CDC45 CDC6 CDC7 CDCA2 CDCA5 CDCA7 CDH15 CDK1 CDK18 CDK2AP2 CDK3 CDK4 CDK5R2 CDK5RAP3 CDKL1 CDKL2 CDON CDR2L CDT1 CEACAM5 CEBPA CEBPD CELF5 CELSR2 CEND1 CENPH CENPK CENPM CENPN CENPQ CENPU CEP112 CEP170 CEP55 CEP70 CERKL CES1 CES3 CFAP300 CFAP43 CFAP54 CFAP92 CFH CGA CHAC1 CHAC2 CHAF1A CHAF1B CHEK1 CHEK2 CHI3L2 CHKB CHML CHODL CHP2 CHPT1 CHRNA10 CHRNA5 CHRNA9 CHST15 CHTF18 CIDEA CIITA CILP2 CKAP2L CLCA4 CLCF1 CLDN1 CLDN14 CLDN17 CLDN4 CLDN9 CLEC18B CLEC2B CLEC2D CLGN CLIP2 CLMP CLSPN CLYBL CMKLR2 CMPK2 CMTM3 CMTM8 CNGB1 CNKSR3 CNNM1 CNPY3 CNRIP1 CNTD1 CNTN3 CNTNAP1 COA4 COL10A1 COL17A1 COL1A2 COL22A1 COL3A1 COL4A3 COL4A4 COL5A1 COL5A3 COL6A3 COL7A1 COQ8A CORO1A CORO2B CORO6 COX6B2 COXFA4L3 CPA4 CPA6 CPAMD8 CPE CPLX1 CPT1B CPT1C CREBRF CREG2 CRELD1 CRELD2 CRMP1 CRY1 CRYAB CRYGS CSE1L CSF1R CSF2 CSF2RB CSF3 CSGALNACT1 CSGALNACT2 CSKMT CSMD2 CSPG4 CST6 CSTF3 CTHRC1 CTIF CTSF CTSH CTSS CTSV CTXN1 CUEDC1 CUTC CX3CL1 CXCL1 CXCL10 CXCL11 CXCL3 CXCL5 CXCL8 CXCR2 CXCR6 CYB5R5 CYFIP2 CYGB CYP19A1 CYP1B1 CYP27B1 CYP2E1 CYP39A1 CYP3A5 CYP4F11 CYP4F12 CYP4F22 CYP4F3 CYRIA CYSRT1 DAB2 DACT1 DACT2 DAP DAPL1 DBP DCBLD2 DCDC2 DCDC2C DCLRE1B DCN DDB2 DDIAS DDIT4L DDN DDX10 DDX11 DDX21 DDX60 DEFB1 DEFB103A DEFB103B DEK DENND2A DENND3 DEPP1 DERL2 DGAT2 DGKI DHFR DHODH DHPS DHRS12 DHRS2 DHX58 DIAPH3 DKC1 DKK3 DKK4 DLGAP3 DLX2 DLX3 DMGDH DMKN DMPK DNA2 DNAAF8 DNAH8 DNAI3 DNAJB11 DNAJB9 DNAJC10 DNAJC22 DNAJC3 DNASE1 DNASE1L2 DNMT1 DOCK11 DOK1 DOK7 DONSON DORIP1 DPF1 DPF3 DPP4 DPYSL2 DQX1 DRC2 DRC8 DSC1 DSCAM DSCC1 DSG1 DSG4 DTL DTX4 DUOX1 DUSP14 DUSP2 DUSP4 DUSP9 DYNC2I2 DYNLT4 DYSF DZIP1L E2F1 E2F2 E2F8 EAF2 EBI3 EBNA1BP2 ECHDC3 ECM2 EDAR EDEM1 EDN2 EEF1AKMT3 EEF2KMT EFCAB12 EFCAB13 EFEMP1 EFNA3 EFNB3 EFR3B EFS EGLN2 EGLN3 EGR1 EGR2 EGR3 EHD1 ELF5 ELL3 ELN EME1 EMP2 EMP3 EMX2 EN1 ENC1 ENGASE ENKUR ENO3 ENPP4 ENTPD3 ENTPD8 ENTREP1 EPB41L1 EPB41L3 EPHA4 EPHB6 EPHX4 EPOR ERAP1 ERAP2 ERBB4 ERCC6L ERO1B ERP44 ERVMER34-1 ERVV-1 ERVV-2 ESAM ESCO2 ESF1 ESM1 ESPL1 ESYT3 ETV1 EVA1A EVA1C EVC EVPLL EXO1 EXOSC2 EXOSC5 EZH2 F8A3 FABP5 FABP6 FADS3 FAM111B FAM114A1 FAM131B FAM162A FAM167B FAM171B FAM174B FAM181B FAM216A FAM227A FAM228B FAM241B FAM25A FAM25C FAM25G FAM3D FAM43A FAM89B FANCA FANCD2 FANCE FANCI FANCL FANCM FAP FARP1 FARSB FAT2 FAT4 FAXDC2 FBL FBLN1 FBN1 FBP1 FBXL16 FBXL2 FBXO16 FBXO17 FBXO32 FBXO5 FCGBP FCRLA FEN1 FER1L6 FERMT1 FETUB FFAR2 FGD3 FGD6 FGF5 FGFBP1 FGFR1 FGFR2 FGFR3 FGFR4 FHL1 FHOD3 FICD FIRRM FKBP10 FKBP14 FKBP1A FKBP1B FKBP1C FKBP5 FLG FLG2 FLI1 FLNC FLT1 FLVCR2 FMNL1 FMNL3 FN1 FN3K FNBP1L FNDC11 FNDC3B FNDC4 FOS FOSB FOSL2 FOXA1 FOXD1 FOXD2 FOXL2 FOXL2NB FOXM1 FOXN1 FOXQ1 FOXRED2 FREM1 FRG1 FRMD3 FRMPD3 FRMPD4 FRRS1 FSTL1 FSTL4 FUT4 FUT8 FUZ FXYD5 FZD1 FZD2 FZD4 G0S2 GABARAPL1 GABRA3 GAD1 GAL3ST4 GALK1 GALNT12 GAREM1 GARIN1A GAS6 GAS7 GASK1A GASK1B GAST GATA5 GBA3 GBP6 GCKR GCNT3 GDF15 GDNF GDPD5 GEM GEMIN4 GEMIN5 GEMIN6 GET4 GFI1 GFPT1 GFPT2 GGNBP2 GGT6 GINS1 GINS2 GINS4 GIPC2 GIPR GJA4 GJA5 GJB2 GJB6 GKN1 GLB1L2 GLDC GLI2 GLIS2 GLRX GLT8D2 GMNN GMPPA GMPS GNAI2 GNAL GNAO1 GNE GNG11 GNL3 GNRH1 GOLGA8A GOLGA8B GOLT1A GPAT2 GPC6 GPHN GPM6B GPR132 GPR137B GPR156 GPR157 GPR15LG GPR176 GPR19 GPR35 GPR4 GPR63 GPR68 GPRC5B GPRC5C GPSM1 GPSM2 GPX2 GPX3 GPX8 GRAMD1C GRAMD2A GRB14 GREP1 GRHL1 GRID2IP GRIK2 GRIN2D GRIN3B GRINA GRIP2 GRTP1 GSDMB GSDMD GSR GSTA4 GSTO2 GTF2H2C GXYLT2 H1-0 H1-4 H2AC13 H2AC18 H2AC19 H2AC8 H2BC11 H2BC15 H2BC21 H2BC26 H2BC4 H2BC6 H2BC7 H2BC8 H2BC9 H3C10 H3C6 H4C15 H4C4 H4C5 H4C8 HAMP HAPLN3 HAS1 HAS2 HASPIN HAUS2 HAUS8 HBEGF HCAR3 HCLS1 HDAC10 HDAC5 HECW2 HEG1 HELLS HEPHL1 HERPUD1 HES4 HHIP HID1 HJURP HLA-B HLA-C HMCN2 HMGA2 HMOX1 HNMT HNRNPA1L3 HOPX HOXB5 HOXB6 HOXC4 HOXC9 HPDL HPGD HRC HRH3 HRNR HROB HS6ST2 HSD11B1 HSD11B2 HSD17B11 HSD17B2 HSF4 HSFX4 HSP90B1 HSPA14 HSPA2 HSPA4L HSPA5 HSPA6 HSPB8 HTRA4 HVCN1 HYAL1 HYOU1 ICA1L ICAM1 ICAM5 ID1 ID2 ID3 ID4 IDH2 IDUA IFFO1 IFFO2 IFI27 IFI35 IFI44 IFI44L IFI6 IFIT1 IFIT2 IFIT3 IFITM1 IFITM10 IFNAR1 IFNAR2 IFNK IFRD2 IFT27 IGDCC4 IGFBP2 IGFBP7 IGFL1 IGFL2 IGFL3 IGFL4 IGFN1 IGSF22 IGSF23 IGSF8 IGSF9B IL10RA IL12RB1 IL12RB2 IL13RA2 IL15 IL1R2 IL1RAPL1 IL20 IL20RA IL20RB IL23A IL2RB IL2RG IL32 IL34 IL37 IL4I1 IL6 IL7 IL7R ILK IMP3 IMPA2 IMPDH2 INA INF2 ING4 INHA INHBA INO80B INPP5D INSIG1 INSL3 INSL4 INSRR INSYN1 IRF1 IRF9 IRS1 IRX3 ISG15 ISG20 ISM1 ITGA1 ITGA2 ITGA4 ITGA5 ITGA7 ITGAV ITGAX ITGB1BP2 ITGB2 ITGB3BP ITGB6 ITGB7 ITGBL1 ITLN2 ITPKA ITPKC ITPRIP ITPRIPL2 IZUMO4 JAK3 JAKMIP3 JMY KALRN KANK3 KANK4 KAZALD1 KCND1 KCNG1 KCNIP3 KCNK10 KCNK13 KCNK7 KCNMB3 KCNMB4 KCNQ3 KCNQ5 KCNS1 KCNS2 KCNT1 KCTD14 KCTD7 KDELR3 KHDRBS3 KHK KICS2 KIF11 KIF12 KIF15 KIF18B KIF1A KIF20B KIF21A KIF23 KIF24 KIF26A KIF5A KITLG KLF12 KLF15 KLF2 KLF5 KLHL13 KLHL23 KLHL24 KLHL4 KLK1 KLK12 KLK4 KLK7 KLRD1 KLRG2 KMO KNDC1 KNL1 KNTC1 KPLCE KREMEN1 KRT1 KRT10 KRT19 KRT2 KRT24 KRT27 KRT4 KRT75 KRT77 KRT8 KRT81 KRT84 KRT86 KRTAP13-2 KRTAP19-1 KRTAP21-2 KRTCAP2 KRTCAP3 KRTDAP KSR1 KYNU L1CAM L1TD1 L3MBTL1 LAMA2 LAMA3 LAMB1 LAMB3 LAMB4 LAMC2 LARP6 LAS1L LASP1NB LAYN LBX2 LCAT LCE1B LCE1C LCE1D LCE3A LCE3D LCE6A LCN12 LCP1 LDB3 LEMD1 LGALS1 LGALS7 LGALS7B LGALSL LGI2 LGI4 LHX5 LIAS LIF LIFR LIG1 LIMCH1 LIMD2 LIME1 LIMS2 LIN54 LIPN LIX1L LMAN1 LMBR1L LMF1 LMNB1 LMO2 LNX1 LONRF2 LORICRIN LOX LOXHD1 LOXL2 LPAR2 LPAR6 LPIN1 LRG1 LRGUK LRIG3 LRP4 LRPPRC LRRC2 LRRC37A3 LRRC66 LRRC73 LRRC75A LRRC75B LRRCC1 LRRIQ1 LRRN2 LRRN4CL LSMEM1 LTBP1 LTBP2 LTF LXN LY6E LY9 LY96 LYAR LYPD3 LYPD6B LZTFL1 MAB21L3 MAD2L1 MADCAM1 MAFF MAG MAGED1 MAGED2 MAGEH1 MAGT1 MAK16 MAMDC2 MANF MANSC1 MAOA MAOB MAP1A MAP1B MAP1S MAP3K7CL MAP6 MAPK11 MAPK8IP3 MARCHF3 MARCHF4 MARCKSL1 MASTL MBNL3 MCF2 MCM10 MCM2 MCM3 MCM4 MCM5 MCM6 MCM7 MCM8 MCOLN3 MCRIP1 MDGA1 ME3 MEGF10 MEGF6 MEI1 MEIS3 MELK MELTF MEOX1 MERTK MESP2 METTL8 MEX3B MGARP MGAT2 MGAT5B MGST1 MICAL1 MIEF2 MISP3 MIX23 MKI67 MKRN2OS MMD MME MMP1 MMP10 MMP12 MMP14 MMP15 MMP19 MMP2 MMP24 MMP9 MMS22L MND1 MNS1 MOB3C MPP7 MPZ MRC2 MRGPRX3 MRNIP MROH6 MRPS17 MRTO4 MSC MSH6 MSMB MSMO1 MSRB3 MST1 MSTO1 MT1F MT1G MT1H MT2A MTARC1 MTBP MTFR2 MTHFD1 MTIF2 MTSS2 MTUS1 MTUS2 MUC12 MUC15 MUC16 MUC3A MUCL1 MVD MX1 MX2 MXRA5 MYADM MYBL2 MYCBPAP MYCT1 MYDGF MYEF2 MYH15 MYL5 MYL7 MYLK MYO15B MYRF NAA15 NAALADL1 NABP1 NAF1 NALCN NANOS3 NAP1L2 NAP1L5 NAPRT NAPSA NASP NATD1 NAV3 NBEA NCAM1 NCAPD3 NCAPG NCAPG2 NCAPH NCEH1 NCKAP5L NCMAP NDC1 NDC80 NDRG4 NDUFAF4 NDUFV2 NECTIN3 NEDD4L NEDD9 NEFH NEFM NEIL1 NEIL3 NES NEU3 NEURL1 NEURL3 NEXMIF NFATC3 NFE2 NFIL3 NFIX NFKBIE NHERF1 NIBAN3 NICOL1 NID2 NIPAL4 NKAIN4 NKAPL NKD2 NKPD1 NKX1-2 NLRP3 NMNAT2 NMNAT3 NMU NOD2 NOL12 NOL4L NOLC1 NOP16 NOS3 NOTCH1 NOTCH3 NPDC1 NPIPB15 NPL NPM3 NPR1 NPR2 NPR3 NR1H3 NR2C2AP NR2E3 NR4A2 NRCAM NRG1 NRG2 NRIP3 NRK NRP1 NRP2 NT5C1B NT5E NTAN1 NTM NTN1 NTNG1 NTNG2 NTRK1 NTSR1 NUAK1 NUCB1 NUCB2 NUCLEOLIN NUDT8 NUF2 NUFIP1 NUP155 NUP160 NUP188 NUP210 NUP35 NUP37 NUP62CL NUP85 NUSAP1 NWD2 NXF3 NXPH3 NXPH4 NYAP1 OAS1 OAS2 OASL OCLN ODAD1 ODAPH OIP5 OLAH OLFML2A OLR1 OPRL1 OR3A3 ORAI2 ORC1 ORC6 OSTC OTOP3 P2RX7 P2RY1 P2RY2 P2RY6 P3H1 P4HA2 P4HA3 P4HB PA2G4 PADI2 PAEP PAICS PAK6 PALD1 PALMD PAMR1 PANK1 PANX2 PAPPA2 PAPSS2 PAQR5 PARD6B PARM1 PARP10 PARP15 PAX6 PAX9 PBK PBLD PBX4 PBXIP1 PCBP3 PCDH7 PCDH9 PCDHA7 PCDHAC1 PCDHAC2 PCDHGA6 PCLAF PCNA PCOLCE PCSK1N PCSK4 PCYT1B PDCD1LG2 PDCD2L PDE1A PDE4A PDE4DIP PDE9A PDGFB PDGFRA PDIA2 PDIA3 PDIA4 PDIA6 PDIK1L PDPN PDSS1 PDZD7 PDZRN3 PEG10 PEX3 PFAS PFKFB4 PFKM PFN4 PGAP6 PGCKA1 PGGHG PGLYRP3 PGM2L1 PGM3 PGPEP1 PHF1 PHF24 PHRF1 PHYHD1 PHYHIP PID1 PIF1 PIGZ PIK3AP1 PIK3C2B PIK3C2G PIK3IP1 PIK3R3 PIK3R5 PINLYP PITPNM3 PITX1 PJVK PKD1L2 PKD1L3 PKIA PKMYT1 PKN3 PLA2G2F PLA2G3 PLA2G4A PLA2G4C PLA2G4F PLAC9 PLAU PLAUR PLB1 PLEK2 PLEKHA4 PLEKHA6 PLEKHA7 PLEKHG4 PLEKHG4B PLEKHG6 PLEKHH2 PLEKHO1 PLIN4 PLK4 PLOD2 PLPP5 PLPPR5 PLS1 PLSCR3 PLSCR4 PLXDC1 PLXNA3 PMEPA1 PMFBP1 PMP22 PNMA8A PNPLA7 PNPT1 PODXL PODXL2 POF1B POFUT2 POLA1 POLD1 POLD3 POLE2 POLH POLQ POLR1B POLR1E POLR2J3 POLR3K POPDC1 POPDC3 POSTN POU2F2 POU2F3 POU3F1 POU5F1 PPARG PPARGC1B PPFIBP2 PPIAP59 PPIB PPIF PPM1H PPM1K PPM1L PPM1M PPOX PPP1R14A PPP1R3G PPP2R2B PRCD PRDM8 PREX1 PRICKLE1 PRIM1 PRIM2 PRKAA2 PRKDC PRKG2 PRMT3 PRMT6 PRMT8 PRNP PROC PROX1 PRPF31 PRPH2 PRPS1 PRPS2 PRR15 PRR36 PRR9 PRRT2 PRRT4 PRRX2 PRSS22 PRSS27 PRSS51 PRTFDC1 PRUNE2 PRXL2A PRXL2B PSG2 PSMC3IP PSORS1C2 PSTPIP1 PTAFR PTGER2 PTGES PTGIR PTGS1 PTGS2 PTHLH PTPRR PTPRU PTTG1IP PTX3 PUM3 PUS7 PXDN PYROXD2 QPCT QRFPR QRICH2 QTRT1 RAB15 RAB17 RAB27B RAB33A RAB38 RAB3A RAB42 RAB43 RAB6B RAB7B RABAC1 RACGAP1 RAD18 RAD51AP1 RAD51C RAD54B RAD54L RADX RAET1E RAMP1 RANBP1 RAPGEFL1 RAPSN RARG RARRES1 RASA1 RASA3 RASEF RASGRP3 RASL10B RASL11A RASL11B RASSF9 RBBP8NL RBFOX3 RBL1 RBM24 RBP5 RBP7 RCL1 RCN3 RDH12 RDH16 RECQL4 REEP1 REPS2 RFC2 RFC3 RFC4 RFC5 RGMA RGS16 RGS18 RGS2 RGS9 RHBDL1 RHBG RHOB RHOBTB1 RHOQ RHOV RHPN1 RIBC2 RIN1 RIPK3 RIPOR3 RMI1 RMI2 RNASE7 RNASEK RNF103 RNF144B RNF175 RNF182 ROBO4 ROR1 RP1 RPF2 RPL39L RPS6KA2 RPTN RRM1 RRM2 RRP1B RRP9 RSAD2 RSRP1 RTL5 RTN2 RUBCNL RUSC2 RUVBL1 RWDD2A RYR1 RYR2 S100A7A S100P S1PR1 S1PR5 SAA1 SACK1C SALL4 SAMD14 SAMD3 SAMD9L SARAF SARM1 SATB2 SBNO2 SCARA3 SCARF2 SCART1 SCFD2 SCG5 SCN2A SCN8A SCNN1A SCNN1D SCPEP1 SCX SDC2 SDF2L1 SDHAF3 SDK1 SDR9C7 SEC24D SEL1L SELENBP1 SELENOK SELENOS SELPLG SEMA3A SEMA3B SEMA3C SEMA3D SEMA3G SEMA4C SEMA4D SEMA5B SEMA6A SEMA6D SEMA7A SERBP1 SERPINA3 SERPINB1 SERPINB12 SERPINB13 SERPINB2 SERPINB3 SERPINB4 SERPINE2 SERPINE3 SERPINI1 SESN1 SESTD1 SETMAR SFRP1 SFXN2 SFXN3 SFXN4 SGIP1 SGSM3 SGTB SH2D4A SH3KBP1 SH3RF3 SHANK1 SHC2 SHC4 SHF SHFL SHISA6 SHMT1 SIGIRR SIK1 SIPA1L2 SKA3 SLAMF7 SLAMF9 SLC12A7 SLC16A3 SLC16A5 SLC16A8 SLC17A5 SLC17A9 SLC19A1 SLC1A3 SLC22A1 SLC22A14 SLC22A2 SLC22A31 SLC22A4 SLC23A3 SLC24A1 SLC25A10 SLC25A18 SLC25A19 SLC25A29 SLC25A34 SLC25A5 SLC26A2 SLC26A9 SLC27A1 SLC27A2 SLC27A5 SLC27A6 SLC28A3 SLC29A1 SLC29A2 SLC2A1 SLC2A12 SLC2A6 SLC30A8 SLC33A1 SLC34A3 SLC35F4 SLC37A1 SLC38A4 SLC39A14 SLC39A2 SLC40A1 SLC41A2 SLC46A3 SLC48A1 SLC4A8 SLC4A9 SLC5A1 SLC5A11 SLC68A1 SLC6A2 SLC7A11 SLC7A2 SLC7A4 SLC7A7 SLC7A8 SLC8A1 SLC8A2 SLC8A3 SLC9A2 SLCO2A1 SLFN11 SLFN13 SLITRK6 SLURP1 SMAD6 SMAD9 SMARCA1 SMC1A SMC2 SMIM1 SMIM10L2A SMIM11 SMIM34 SMIM5 SMPDL3A SMURF2 SNAPC5 SNCA SNRPA1 SNRPD1 SNX10 SNX22 SNX9 SOCS1 SOCS2 SOCS3 SOD3 SORBS2 SORCS2 SOWAHB SOX4 SOX6 SOX7 SP140 SPACA6 SPAG5 SPARC SPATA13 SPATA31H1 SPC24 SPDEF SPDL1 SPEG SPESP1 SPHK1 SPIN2A SPIN4 SPINK1 SPINK5 SPINK7 SPIRE2 SPNS2 SPNS3 SPOCD1 SPON1 SPRED3 SPRR2A SPRR2G SPRY1 SPRY3 SPSB3 SPTBN4 SPTLC3 SPTSSB SPX SQSTM1 SRGAP3 SRMS SRPX SRRM3 SRSF1 SSPN SSR3 SSRP1 SSUH2 ST3GAL2 ST6GALNAC3 ST6GALNAC5 STAB2 STAC STARD4 STAT2 STAT5A STC1 STEAP4 STING1 STK10 STK32B STK33 STOM STOML2 STON2 STRIP2 STX19 STXBP6 SULT1A1 SULT1A4 SULT1B1 SUN3 SUPT16H SV2A SV2B SYN1 SYNE1 SYNE2 SYNE3 SYNGAP1 SYNGR1 SYNGR3 SYNPO SYT1 SYT7 SYTL2 SYTL5 SYVN1 TAC4 TAGLN TAGLN3 TAS1R3 TAT TBC1D17 TBC1D32 TBC1D3D TBX1 TBX3 TBX6 TCAP TCEA3 TCF19 TCF20 TCHHL1 TCN1 TCOF1 TDRD5 TEAD4 TEDC2 TEK TENM4 TESK1 TEX101 TEX14 TEX22 TFAP4 TFPI TFPI2 TG TGFB2 TGFB3 TGFBR2 TGFBR3L TGM2 TGM3 TGM5 TH THBD THBS1 THEM5 THEMIS2 THTPA THY1 TIAM1 TIGD3 TIMELESS TIMM21 TIMM8A TIMP2 TIPIN TK1 TLE4 TLL1 TLL2 TLN2 TLR1 TLR2 TLR3 TLR5 TLR6 TM4SF1 TM4SF19 TM6SF1 TMC1 TMC3 TMC6 TMC8 TMED7 TMEM106A TMEM132A TMEM132B TMEM139 TMEM145 TMEM158 TMEM171 TMEM184A TMEM191C TMEM198 TMEM200A TMEM204 TMEM217 TMEM231 TMEM236 TMEM240 TMEM255B TMEM263 TMEM41B TMEM45A TMEM45B TMEM47 TMEM50B TMEM63C TMEM80 TMEM88 TMEM92 TMEM97 TMIE TMPO TMPRSS11B TMPRSS11D TMPRSS4 TMTC1 TNC TNFAIP3 TNFRSF10C TNFRSF21 TNFRSF25 TNFRSF9 TNFSF12 TNFSF15 TNIK TNIP3 TNNC1 TNNC2 TOMM40 TONSL TOP2A TOPBP1 TP53I13 TP53INP2 TPPP3 TPRG1 TRA2B TRAF1 TRAF3IP3 TRAIP TRANK1 TRAP1 TRAPPC6A TREM1 TREM2 TREML2 TRERF1 TRH TRHDE TRIAP1 TRIM17 TRIM29 TRIM34 TRIM36 TRIM46 TRIM52 TRIM63 TRIM8 TRIML2 TRIP13 TRPC7 TRPM6 TRPS1 TRPV1 TRPV3 TSEN2 TSPAN1 TSPAN13 TSPAN15 TSPYL5 TSR1 TTC22 TTC39A TTK TTLL12 TTLL7 TUBA1A TUBB3 TUBGCP4 TUBGCP5 TVP23C TWIST2 TWNK TXNDC15 TYMS UBA7 UBE2T UBE3D UCHL1 UCHL5 UCN2 UGT1A6 UHRF1 ULBP2 ULK1 UMPS UNC5A UNC5B UNG UPK1B UPK2 USH1G USH2A USP1 UTP20 UTP4 VAMP7 VARS2 VAV3 VEGFC VEPH1 VGLL3 VIM VIPR1 VNN1 VPS37D VRK1 VSIG10L VSIG8 VSNL1 VSTM2L VWF WBP1 WDFY4 WDHD1 WDR3 WDR4 WDR43 WDR62 WDR74 WDR76 WFDC2 WFDC3 WFIKKN1 WIPI1 WNK4 WNT10A WNT10B WNT5A WNT5B WNT7A WNT7B WNT9A WWTR1 XAF1 XCR1 XRCC2 XYLT1 ZBED8 ZBP1 ZBTB10 ZBTB16 ZCCHC24 ZDHHC11 ZDHHC11B ZDHHC2 ZEB1 ZFHX2 ZFHX3 ZFP14 ZFTA ZGLP1 ZGRF1 ZMYND15 ZNF10 ZNF117 ZNF165 ZNF367 ZNF432 ZNF469 ZNF485 ZNF488 ZNF492 ZNF620 ZNF69 ZNF708 ZNF732 ZNF750 ZNF763 ZNF770 ZNF785 ZNF804A ZNF827 ZNF836 ZNF90 ZP4 ZPLD1 ZSCAN23 ZSCAN31 ZWILCH ZWINT
